Paper: PMC4907742
Gene lists read by software from the paper's tables and supplementary files (Rummagene). Names were converted to human gene symbols, whatever the organism studied; row order is not kept.

Column: ott-9-3405.nxml--Isoenzymes
Caption: 2, clinical grades (Table 3), HER2 status (Table 4), and different choices of treatment (**Table 5**)  Correlation of ALDH1 isoenzyme mRNA high expression with different treatments of patients with GCALDH1A15-FU-based adjuvant chemotherapyALDH1A2ALDH1A3ALDH1B1ALDH1L1
Genes (5): ALDH1A2 ALDH1L1 ALDH1A3 ALDH1A1 ALDH1B1
